Paper: PMC7133767
Source: Rummagene, which extracts columns of genes from supplementary tables. Genes are given as human symbols even where the study used another organism, and not in the table's order.

Column: fgene-11-00254.nxml--Closest_gene
Caption: 1 shows the diagram of MR analysis of the serum UA level and MS. **Table 1**  Characteristics of SNPs included in the Mendelian randomization analysisSLC2A9ABCG2GCKRINHBCRREB1TRIM46ATXN2BAZ1BPRKAG2SLC17A1SLC22A11HLFIGF1RUBE2Q2NFAT5INHBBMAFSTC1
Genes (18): ABCG2, ATXN2, BAZ1B, GCKR, HLF, IGF1R, INHBB, INHBC, MAF, NFAT5, PRKAG2, RREB1, SLC17A1, SLC22A11, SLC2A9, STC1, TRIM46, UBE2Q2
